Paper: PMC12008275
Source: Rummagene, which extracts columns of genes from supplementary tables. Genes are given as human symbols even where the study used another organism, and not in the table's order.

Column: 41598_2024_83693_MOESM2_ESM.xlsx-Table_S13-Unnamed_4
Genes (20): FOXP2, FTO, GNAO1, HCRTR2, LINC02210-CRHR1, LMOD1, MAD1L1, MPZL3, PAM, PAX8, PDE4B, PTPRJ, SCUBE1, SEMA6D, SHISA6, SLC39A8, SMAD5, TCF4, USP49, ZSCAN12

Column: 41598_2024_83693_MOESM3_ESM.xlsx-Table_S4-Unnamed_4
Genes (355): ACYP2, ADAM10, ADARB1, ADAT2, ADCY5, AGAP1, AKAIN1, ALG10B, ANKFN1, AP2B1, APOE, ARB2A, ARHGAP10, ARRDC1, ASB7, ASCC3, ASXL3, ATE1, ATP2B2, AUTS2, AVPR1A, AXDND1, B3GAT1, BANF2, BANK1, BARHL2, BCAP29, BEGAIN, BICC1, BLTP3A, BRINP3, BTBD9, BTRC, BUD13, C1QL1, C20orf204, CA10, CADM2, CALN1, CAMK2D, CAPZA1, CCDC148, CCDC90B, CCSER1, CD200R1L, CD276, CD59, CDC25C, CDH8, CFAP61, CHCHD3, CHRM1, CIRSR, CLN5, CNIH2, CNNM2, CNTN4, CNTN5, CNTNAP5, COG5, COPZ1, COPZ2, CPEB3, CRIPT, CSMD1, CSMD3, CTBP2, CTC1, CTSF, CUL9, CYP2A6, CYP2W1, DAB1, DCC, DDC, DDI2, DENND1A, DGKG, DIAPH3, DLG2, DNAH11, DRD2, DRD3, DUS3L, DUSP29, EFNA5, EGR2, EHMT2, EIF2AK3, EIF4G3, ELAVL2, EP300, EPC2, EPHA5, ERC2, ESR2, EXD3, EXOC4, FADS1, FAM180B, FAM193A, FAM222B, FANCE, FBXL17, FES, FEZF1, FIBCD1, FOXP1, FOXP2, FPGT-TNNI3K, FTO, FURIN, GASK1A, GKAP1, GLIS3, GNAO1, GNG7, GOSR2, GPC6, GPR26, GPR61, GRIA1, GRM5, GRM7, HAPSTR1, HCRTR2, HDAC4, HDAC9, HMGA2, HNRNPD, HS6ST3, HSD17B12, IER5L, IFT54, IGF2BP1, ILF3, INSYN1, ITPR3, JHY, KAZN, KCNH2, KCNMB2, KHDRBS2, KIRREL3, KLF5, KLHDC8B, KMT2A, KMT2D, KMT5A, KSR2, LHFPL6, LIN28B, LIN52, LOC105379561, LRRTM4, LSAMP, MAD1L1, MADD, MAN1A2, MANBA, MAP2, MAP2K1, MAP3K20, MAPT, MAX, MCM6, MDGA1, MED12L, MED27, MEIS1, METTL15, METTL16, MFSD1, MFSD6, MICB, MLF2, MLLT10, MMAB, MMRN1, MPPED2, MSI2, MSRA, MTA3, MYO16, MYO1H, NAA25, NAB2, NADK, NAV1, NAV3, NCEH1, NEGR1, NFATC3, NKAIN2, NLGN1, NMD3, NMT1, NOCT, NOL4, NOL4L, NOVA1, NPAS2, NPAS3, NPC1, NPS, NRG1, NRXN1, NSG2, NT5C2, OTX2, PABPC1L, PACRG, PAM, PATJ, PAX8, PCDH1, PCDH15, PCSK2, PCYOX1, PDE10A, PDE1C, PDE2A, PDE4B, PDE8B, PDXDC1, PDZD8, PER3, PGPEP1, PHACTR1, PHF2, PIGK, PITPNC1, PLCH1, PLCL1, PLXNA4, PMFBP1, PML, PMPCA, PNRC1, POU2F2, PPIP5K2, PPP2R2D, PPP2R3A, PPP3CA, PRDM15, PRICKLE4, PRKCB, PRKRIP1, PRLR, PRR15L, PRR7, PSMC3, PTPRD, PTPRJ, PURG, QSOX2, R3HDM1, RAB1B, RAB6A, RABGAP1L, RAD18, RASD1, RASGRF2, RASGRP1, RBFOX1, RBM14-RBM4, RBM19, RBM6, RC3H2, RFX4, RGS16, RGS7, RGS7BP, RHBDL3, ROBO2, RORB, RREB1, RSPH14, RTN1, SALL1, SAMD5, SCAND3, SCN1A, SCUBE1, SDK1, SEC11C, SEMA3F, SEMA6D, SERPINC1, SGCZ, SHISA6, SIRAL2, SLC10A7, SLC15A5, SLC27A3, SLC35B4, SLC36A4, SLC39A8, SLC6A13, SLC6A3, SLC8A1, SMAD5, SNX29, SORL1, SOX5, SOX6, SPINT3, SPTSSB, ST18, STAU1, STUB1, SYT14, SYT16, TACR1, TANC2, TARS2, TBC1D22B, TBC1D5, TCF12, TCF4, TET1, TEX29, TFEC, THOC3, TMEM108, TMEM207, TMEM219, TMEM64, TNRC6B, TOX, TRIM33, TRIM35, TRPC6, TRPC7, TRPS1, TTC28, TUBD1, UBE3B, UBR5, UBXN2A, UNC5D, USP31, VAMP2, VWC2, VWC2L, WDR72, WDR90, YWHAZ, ZBTB16, ZCCHC2, ZCCHC7, ZFP91, ZMYND8, ZNF536, ZNF784

Column: 41598_2024_83693_MOESM3_ESM.xlsx-Table_S11-Unnamed_3
Genes (5): FADS1, KLF5, MCM6, NAB2, SIRAL2

Column: 41598_2024_83693_MOESM3_ESM.xlsx-Table_S12-Unnamed_3
Genes (355): ACYP2, ADAM10, ADARB1, ADAT2, ADCY5, AGAP1, AKAIN1, ALG10B, ANKFN1, AP2B1, APOE, ARB2A, ARHGAP10, ARRDC1, ASB7, ASCC3, ASXL3, ATE1, ATP2B2, AUTS2, AVPR1A, AXDND1, B3GAT1, BANF2, BANK1, BARHL2, BCAP29, BEGAIN, BICC1, BLTP3A, BRINP3, BTBD9, BTRC, BUD13, C1QL1, C20orf204, CA10, CADM2, CALN1, CAMK2D, CAPZA1, CCDC148, CCDC90B, CCSER1, CD200R1L, CD276, CD59, CDC25C, CDH8, CFAP61, CHCHD3, CHRM1, CIRSR, CLN5, CNIH2, CNNM2, CNTN4, CNTN5, CNTNAP5, COG5, COPZ1, COPZ2, CPEB3, CRIPT, CSMD1, CSMD3, CTBP2, CTC1, CTSF, CUL9, CYP2A6, CYP2W1, DAB1, DCC, DDC, DDI2, DENND1A, DGKG, DIAPH3, DLG2, DNAH11, DRD2, DRD3, DUS3L, DUSP29, EFNA5, EGR2, EHMT2, EIF2AK3, EIF4G3, ELAVL2, EP300, EPC2, EPHA5, ERC2, ESR2, EXD3, EXOC4, EZH2, FADS1, FAM180B, FAM193A, FAM222B, FANCE, FBXL17, FES, FEZF1, FIBCD1, FOXP1, FOXP2, FPGT-TNNI3K, FTO, FURIN, GASK1A, GKAP1, GLIS3, GNAO1, GNG7, GOSR2, GPC6, GPR26, GPR61, GRIA1, GRM5, GRM7, HAPSTR1, HCRTR2, HDAC4, HDAC9, HMGA2, HNRNPD, HS6ST3, HSD17B12, IER5L, IFT54, IGF2BP1, ILF3, INSYN1, ITPR3, JHY, KAZN, KCNH2, KCNMB2, KHDRBS2, KIRREL3, KLF5, KLHDC8B, KMT2A, KMT2D, KMT5A, KSR2, LHFPL6, LIN28B, LIN52, LOC105379561, LRRTM4, LSAMP, MAD1L1, MADD, MAN1A2, MANBA, MAP2, MAP2K1, MAP3K20, MAPT, MAX, MCM6, MDGA1, MED12L, MED27, MEIS1, METTL15, METTL16, MFSD1, MFSD6, MICB, MLF2, MLLT10, MMAB, MMRN1, MPPED2, MSI2, MSRA, MTA3, MYO16, MYO1H, NAA25, NAB2, NADK, NAV1, NAV3, NCEH1, NEGR1, NFATC3, NKAIN2, NLGN1, NMD3, NMT1, NOCT, NOL4, NOL4L, NOVA1, NPAS2, NPAS3, NPC1, NPS, NRG1, NRXN1, NSG2, NT5C2, OTX2, PABPC1L, PACRG, PAM, PATJ, PAX8, PCDH1, PCDH15, PCSK2, PCYOX1, PDE10A, PDE1C, PDE2A, PDE4B, PDE8B, PDXDC1, PDZD8, PER3, PGPEP1, PHACTR1, PHF2, PIGK, PITPNC1, PLCH1, PLCL1, PLXNA4, PMFBP1, PML, PMPCA, PNRC1, POU2F2, PPIP5K2, PPP2R2D, PPP2R3A, PPP3CA, PRDM15, PRICKLE4, PRKCB, PRKRIP1, PRLR, PRR15L, PRR7, PSMC3, PTPRD, PTPRJ, PURG, QSOX2, R3HDM1, RAB1B, RAB6A, RABGAP1L, RAD18, RASD1, RASGRF2, RASGRP1, RBFOX1, RBM14-RBM4, RBM19, RBM6, RC3H2, RFX4, RGS7, RGS7BP, RHBDL3, ROBO2, RORB, RREB1, RSPH14, RTN1, SALL1, SAMD5, SCAND3, SCN1A, SCUBE1, SDK1, SEC11C, SEMA3F, SEMA6D, SERPINC1, SGCZ, SHISA6, SIRAL2, SLC10A7, SLC15A5, SLC27A3, SLC35B4, SLC36A4, SLC39A8, SLC6A3, SLC8A1, SMAD5, SNX29, SORL1, SOX5, SOX6, SPINT3, SPTSSB, ST18, STAU1, STUB1, SYT14, SYT16, TACR1, TANC2, TARS2, TBC1D22B, TBC1D5, TCF12, TCF4, TET1, TEX29, TFEC, THOC3, TMEM108, TMEM207, TMEM219, TMEM64, TNRC6B, TOX, TRIM33, TRIM35, TRPC6, TRPC7, TRPS1, TTC28, TUBD1, UBE3B, UBR5, UBXN2A, UNC5B, UNC5D, USP31, VAMP2, VWC2, VWC2L, WDR72, WDR90, YWHAZ, ZBTB16, ZCCHC2, ZCCHC7, ZFP91, ZMYND8, ZNF536, ZNF784

Column: 41598_2024_83693_MOESM5_ESM.xlsx-Table_S29-Unnamed_5
Genes (553): A3GALT2, ABCB9, ABCG2, ABHD17C, ACP1, ACYP2, ADAM10, ADARB1, ADAT2, ADCY3, ADCY5, ADCY9, ADGRG6, ADK, AGAP1, AGBL4, AKAIN1, AKT3, ALG10B, ANAPC4, ANKFN1, ANKRD26, ANKS1B, AP2B1, APC, APOE, ARHGAP15, ARL15, ARL8A, ARRDC1, ART3, ASB7, ASCC3, ASIC2, ASXL3, ATE1, ATP2A2, ATP5MF-PTCD1, AUTS2, AVPR1A, AXIN1, B4GALNT4, BAIAP2, BANF2, BANK1, BARHL2, BCAP29, BCL9, BDNF, BEGAIN, BID, BMAL1, BNC2, BPTF, BRINP3, BRWD1, BTBD9, BTRC, BUD13, C12orf42, C1QL1, CA10, CACNA1C, CADM1, CADM2, CADPS, CALCR, CALN1, CAMK2D, CAMKK2, CAPZA1, CAST, CCDC171, CCDC90B, CCK, CCND1, CCNE1, CCNL1, CCSER1, CD200R1L, CD59, CDC25C, CDH13, CDH7, CDK11B, CELF1, CEP120, CFAP61, CFL1, CHCHD3, CHFR, CHID1, CHP2, CHRNE, CIRSR, CLN5, CLVS1, CMIP, CNTN4, CNTN5, CNTNAP2, CNTNAP5, COL16A1, COPZ1, COPZ2, CPEB3, CPNE4, CRB2, CRIM1, CRIPT, CRTAC1, CRTC1, CSE1L, CSMD1, CSMD2, CTBP2, CTC1, CTSF, CUL9, CWC22, CYP1A1, CYP2A6, CYP2W1, DAB1, DCUN1D4, DDC, DDI2, DENND1A, DGKG, DGKI, DHODH, DHX36, DIDO1, DLG2, DMXL2, DNAJB4, DNALI1, DNM1, DPF3, DPYD, DRD2, DRD3, DUS3L, DYNC2H1, E2F3, EBF1, ECE2, EFNA5, EFR3A, EGR2, EHMT2, EIF2AK3, EIF4G3, ELAVL2, ENTPD6, EPC2, EPHA5, ERBB3, ERBB4, ERC2, ESR2, EXD3, EXOC4, EXT1, EZH2, FADS1, FAM193A, FAT3, FBXL17, FBXL18, FEZF1, FGFR4, FHDC1, FHIT, FIBCD1, FLT3, FOXP1, FOXP2, FPGT-TNNI3K, FTO, GAB2, GABRB3, GADD45G, GALC, GALNT16, GALNT2, GALNTL6, GGNBP2, GIPR, GKAP1, GNAI3, GNAO1, GNG7, GOSR2, GPC6, GPR26, GPR61, GRID1, GRID2, GRM3, GRM5, GRM7, GRM8, GRP, GTF3A, H2BC5, HAT1, HCRTR2, HDAC4, HDAC9, HECTD4, HIF1AN, HIVEP1, HIVEP2, HOXB5, HS6ST3, HSD17B12, IER5L, IFT54, IFT56, IGF2BP1, IGSF9B, ILF3, ILRUN, INKA2, IPO9, JAKMIP3, JHY, KAT6B, KAZN, KCNB2, KCNH2, KCNJ11, KCNJ12, KCNK3, KCNMA1, KCNQ5, KCTD15, KDM4C, KHDRBS2, KIRREL3, KLF16, KLF3, KLF5, KMT2A, KMT2D, KSR2, L3MBTL3, LACTBL1, LIN52, LINGO1, LINGO2, LMX1B, LRFN2, LRRC55, LRRTM4, LSAMP, MACF1, MAD1L1, MADD, MAML3, MANBA, MAP2, MAP2K5, MAP3K20, MAPT, MAST3, MAX, MC4R, MCM6, MDGA1, MDGA2, MED23, MEIS1, METTL15, MEX3A, MFAP3, MFSD6, MICALL1, MICOS10-NBL1, MINDY2, MITF, MLIP, MLLT10, MLN, MPPED2, MSI2, MSRA, MST1R, MTOR, MYO16, MYO1H, NAA25, NAALAD2, NAB2, NADK, NAV3, NBEAL1, NCEH1, NCKAP5, NCOR1, NEBL, NEGR1, NFAT5, NFATC3, NIM1K, NKAIN2, NKX2-4, NLRC3, NMD3, NMU, NOCT, NOL4, NOL4L, NOVA1, NPAS2, NPC1, NPC1L1, NPS, NPY, NRG1, NRXN1, NRXN3, NSG2, NT5C2, NUP210, OLFM1, ONECUT1, OPCML, OPRM1, OTUD7A, OTX2, PABPC1L, PAM, PARD3, PATJ, PAX8, PCDH15, PCDH7, PCDH9, PCED1A, PCGF5, PCSK2, PCYOX1, PDE1C, PDE4B, PDE8B, PDS5B, PDZD8, PDZRN4, PEPD, PER3, PGPEP1, PGPEP1L, PHACTR1, PHF2, PIGK, PIK3C3, PITPNC1, PKP4, PLCB3, PLCL1, PLEKHA5, PLXNA4, PMFBP1, PML, PMPCA, PNRC1, POC5, POM121C, POU2F1, POU2F2, POU6F2, PPARG, PPFIA3, PPIP5K2, PPP1R3A, PPP2R2D, PPP2R3A, PPP3CA, PRKAG1, PRKCB, PRKD1, PRKG1, PRKN, PRLR, PROK2, PRR7, PRUNE1, PSMC3, PSME4, PTP4A1, PTPRD, PTPRG, PTPRJ, PTPRM, PTPRN2, PURG, R3HDM1, RABGAP1L, RAD18, RALYL, RANBP1, RANBP17, RASA2, RASD1, RBBP6, RBFOX1, RBM19, RBM6, RBMS1, REEP3, RELN, RERE, RFX4, RGS12, RGS17, RGS7, RGS7BP, RHBDL3, RIT2, RMC1, RNF103-CHMP3, RNF168, ROBO2, RORA, RPGRIP1L, RPS6KA5, RPTOR, RSPH14, RSU1, RTN1, RTN4RL1, SAMD5, SCAND3, SCN1A, SCN2A, SCUBE1, SEC11C, SEC16B, SEMA6D, SERPINE2, SETD5, SF3A2, SF3B3, SGCZ, SH2B1, SHISA6, SHTN1, SIK3, SIRAL2, SKAP1, SKAP2, SKOR2, SLA2, SLC10A7, SLC14A2, SLC15A5, SLC27A3, SLC2A2, SLC36A4, SLC39A8, SLC6A3, SLC8A1, SLIT2, SMAD5, SMCO4, SNX19, SOX5, SOX6, SPHKAP, SPOCK1, SPTSSB, SRR, SSBP2, SSBP3, ST18, STK24, STON1-GTF2A1L, STUB1, SUFU, SYT14, SYT16, TACR1, TAL1, TANC2, TAOK2, TARS2, TBC1D22B, TBC1D31, TBC1D5, TCEA2, TCF4, TCF7L2, TET1, TEX10, TEX29, TFAP2B, TFEC, THOC3, TLE1, TM6SF2, TMEM108, TMEM18, TMEM207, TNRC6B, TOX, TRAF3, TRIM33, TRIM35, TRIM66, TRIP12, TRMT11, TRPC6, TRPM3, TRPS1, TSNARE1, TTC28, TUBD1, TUSC3, UBASH3B, UBXN2A, UNC5B, UNC5C, UNC5D, UNC79, UNCX, USP31, UTP4, VAMP2, VGLL4, VPS11, VPS13C, WDR72, WNK1, XKR6, XXYLT1, YWHAZ, ZBTB16, ZBTB20, ZBTB7A, ZC3H4, ZCCHC2, ZCCHC7, ZCCHC8, ZFHX3, ZFP57, ZFP91, ZFPM2, ZMIZ2, ZNF536, ZNF654, ZSWIM6

Column: 41598_2024_83693_MOESM5_ESM.xlsx-Table_S30-Unnamed_5
Genes (266): ACSS1, ACYP2, ADAM10, ADAT2, ADCY5, AKAIN1, ALG10B, ANKFN1, AP2B1, ARHGAP15, ARRDC1, ASB7, ASCC3, ATE1, AUTS2, AVPR1A, AXDND1, BANF2, BANK1, BARHL2, BCAP29, BDNF, BEGAIN, BICC1, BTBD9, BTRC, BUD13, C1QL1, CA10, CADM2, CALN1, CAMK2D, CAPZA1, CCDC90B, CCSER1, CD200R1L, CD59, CDC25C, CFAP61, CHCHD3, CIRSR, CLN5, CNTN4, CNTN5, CNTNAP5, COPZ1, COPZ2, CPEB3, CRIPT, CSMD1, CTBP2, CTC1, CTSF, CUL9, CYP2A6, CYP2W1, DAB1, DDC, DDI2, DENND1A, DGKG, DNAH2, DPP6, DRD2, DRD3, DUS3L, EGR2, EHBP1, EHMT2, EIF2AK3, EIF4G3, ELAVL2, EPC2, EPHA5, ERC2, ESR2, EXD3, EXOC4, EZH2, FADS1, FAM193A, FEZF1, FOXP1, FOXP2, FTO, GKAP1, GNAO1, GNG7, GOSR2, GPC6, GPR26, GPR61, GRM5, GRM7, HCRTR2, HDAC4, HDAC9, HNRNPD, HSD17B12, IER5L, IFT54, ILF3, INPP4B, IZUMO1, JHY, KANSL1, KAZN, KCNH2, KHDRBS2, KIRREL3, KLB, KLF5, KMT2A, KMT2D, KSR2, LIN52, LINC02210-CRHR1, LRRTM4, LSAMP, MAD1L1, MADD, MAP2, MAP3K20, MAPT, MAX, MCM6, MDGA1, MEIS1, METTL15, MFSD6, MLLT10, MPPED2, MSI2, MSRA, MYO16, MYO1H, NAA25, NAB2, NADK, NAV3, NCEH1, NFATC3, NMD3, NOCT, NOL4, NOL4L, NOVA1, NPAS2, NPC1, NPS, NRG1, NRXN1, NSG2, NT5C2, ORC5, OTX2, PABPC1L, PAM, PATJ, PAX8, PCDH15, PCSK2, PCYOX1, PDE10A, PDE1C, PDE4B, PDE8B, PDZD8, PER3, PGPEP1, PHACTR1, PHF2, PIGK, PITPNC1, PLCL1, PLXNA4, PMFBP1, PML, PMPCA, PNRC1, POU2F2, PPIP5K2, PPP2R2D, PPP2R3A, PPP3CA, PRKCB, PRLR, PRR7, PSMA3, PSMC3, PTPRD, PTPRJ, R3HDM1, RABGAP1L, RAD18, RASD1, RBFOX1, RBM19, RBM6, RFX4, RGS7, RGS7BP, RHBDL3, ROBO2, RSPH14, RTN1, SAMD5, SCAND3, SCN1A, SCUBE1, SEC11C, SEMA6D, SERPINA1, SGCD, SGCZ, SHISA6, SIRAL2, SLC10A7, SLC15A5, SLC27A3, SLC36A4, SLC39A13, SLC39A8, SLC6A3, SLC8A1, SMAD5, SORL1, SOX5, SOX6, SPTSSB, ST18, STUB1, SYT16, TACR1, TANC2, TARS2, TBC1D22B, TBC1D5, TCF4, TET1, TFEC, THOC3, TLCD3B, TMEM108, TMEM207, TNRC6B, TOX, TRIM33, TRIM35, TRPC6, TRPS1, TTC28, TUBD1, UBXN2A, UNC5B, UNC5D, USP31, VAMP2, WDR72, YWHAZ, ZBTB16, ZBTB37, ZCCHC2, ZCCHC7, ZFP91, ZNF536

Column: 41598_2024_83693_MOESM5_ESM.xlsx-Table_S31-Unnamed_5
Genes (517): ABLIM2, ACYP2, ADAM10, ADAMTSL3, ADAT2, ADCY5, ADD3, ADGRB2, AFF3, AGAP1, AKAIN1, AKTIP, ALG10B, ALK, ANKFN1, ANKRD36B, AP2B1, APBA1, ARC, ARHGAP15, ARID1B, ARMH3, ARRDC1, ASB18, ASB7, ASB8, ASCC3, ATE1, ATF7IP, ATXN7L1, AUTS2, AVPR1A, AXDND1, B3GLCT, BACE2, BANF2, BANK1, BARHL2, BBX, BCAP29, BCL11A, BCL11B, BEGAIN, BICC1, BNIP3, BRINP1, BTBD9, BTRC, BUD13, C1QL1, CA10, CACNA1D, CACNA1H, CACNA1I, CACNA2D4, CADM2, CADM3, CADPS, CALN1, CALU, CAMK1D, CAMK2D, CAMKMT, CAMTA1, CAND1, CAPZA1, CBX5, CCDC18, CCDC88A, CCDC90B, CCSER1, CD200R1L, CD40, CD59, CDC25C, CDH13, CDH2, CDH20, CDH4, CDH8, CDH9, CDK2AP1, CELF2, CELF4, CEP120, CFAP61, CHCHD3, CHD2, CHRNB1, CIRSR, CKM, CLN5, CLP1, CNOT4, CNTN4, CNTN5, CNTNAP5, COPZ1, COPZ2, COQ5, CPEB2, CPNE3, CPNE7, CRIPT, CSE1L, CSMD1, CSTPP1, CTBP2, CTC1, CTNNA2, CTNNA3, CTSF, CTTNBP2, CUL9, CWC22, CYB561D1, CYP2A6, CYP2W1, CYRIB, DAB1, DCC, DCDC1, DCLK1, DDC, DDI2, DDN, DDX19B, DDX31, DENND1A, DENND1B, DENND4A, DGKG, DGKI, DIAPH3, DISP3, DPP4, DRD2, DRD3, DUS3L, EFNA5, EGR2, EIF2AK3, EIF4G3, ELAVL2, ELOVL7, EMP1, EPC2, EPHA5, EPN2, ERBB4, ERC2, ESR1, ESR2, ETV6, EXD3, EXOC4, EXT1, EYS, EZH2, FADS1, FAM193A, FAM43B, FARP1, FBXL20, FEZF1, FEZF2, FHDC1, FHL2, FIGN, FMNL3, FOXN3, FOXP1, FOXP2, FPGT-TNNI3K, FTO, FUT9, GABRB3, GABRG3, GALNT18, GANAB, GIGYF2, GIPC2, GKAP1, GLCCI1, GNAO1, GNG7, GOSR2, GPC5, GPC6, GPD2, GPM6A, GPR26, GPR61, GPX1, GRID2, GRIN2A, GRK6, GRM3, GRM5, GRM7, GRM8, GULP1, HAT1, HCRTR2, HDAC4, HDAC9, HHLA2, HIGD1B, HIP1, HNRNPD, HSD17B12, HTT, IER5L, IFT54, IGSF9, IGSF9B, IKZF4, ILF3, INPP4B, INTS9, ISX, ITPR2, ITSN1, JHY, JMJD1C, KAZN, KCNC4, KCNIP4, KHDRBS2, KIRREL3, KLF5, KLHL32, KMT2A, KMT2D, KSR2, LENG8, LHFPL3, LIN52, LINGO1, LMNB1, LMOD1, LRP1B, LRRN2, LRRTM4, LSAMP, LST1, LUZP2, LYL1, MACROD2, MAD1L1, MADD, MAML3, MAN2A1, MANBA, MAP2, MAP3K20, MAST4, MAX, MCM6, MCM9, MDFIC, MDGA1, MECOM, MED27, MEF2C, MEGF9, MEIS1, METTL15, MEX3C, MFSD6, MITF, MLLT10, MNT, MPPED2, MRPL3, MSI2, MSRA, MTMR2, MYLK, MYO16, MYO1H, NAA25, NAB2, NADK, NAV3, NCEH1, NEGR1, NEU2, NF2, NFASC, NFATC3, NFIB, NKAIN2, NKX2-8, NMD3, NMU, NOCT, NOL4, NOL4L, NOMO1, NOP14, NOVA1, NPAS2, NPC1, NPS, NRG1, NRL, NRXN1, NSG2, NT5C2, NTM, NUPR1, NYAP1, OPCML, OTX2, PABPC1L, PAM, PARP15, PATJ, PAX8, PBX4, PCCA, PCDH15, PCDH17, PCSK2, PCYOX1, PDE10A, PDE1A, PDE1C, PDE2A, PDE4B, PDE4D, PDE8B, PDIA6, PDZD8, PER3, PGPEP1, PHACTR1, PHACTR3, PHACTR4, PHF2, PHF21A, PIGK, PIN1, PITPNC1, PKHD1, PLCL1, PLCL2, PLXNA4, PLXNB1, PMFBP1, PML, PMPCA, PNRC1, POU2F2, POU6F2, PPIP5K2, PPP2R2D, PPP2R3A, PPP3CA, PRIMA1, PRKAG2, PRKCB, PRLR, PROK2, PRR7, PRRC2C, PRTG, PSMC3, PTPRD, PTPRF, PTPRJ, PTPRO, PURG, R3HDM1, RAB2B, RABGAP1L, RAD18, RAI1, RAP1A, RARS2, RASD1, RBFOX1, RBM19, RBM23, RBM6, RBMS1, RERE, RFX4, RGS6, RGS7, RGS7BP, RHBDL3, RIMS2, RIN1, RNLS, ROBO2, RSPH14, RSRC1, RTN1, SALL1, SAMD5, SCAF4, SCN1A, SCN2A, SCUBE1, SDCCAG8, SDK1, SEC11C, SEMA6D, SFMBT1, SGCZ, SH3PXD2A, SHISA6, SIAH2, SIK2, SIRAL2, SLC10A7, SLC15A5, SLC20A2, SLC22A23, SLC27A3, SLC35D2, SLC36A4, SLC38A3, SLC6A3, SLC8A1, SMAD5, SNX29, SORCS3, SOX5, SOX6, SPAG16, SPATS2L, SPEG, SPHKAP, SPINT3, SPMIP2, SPMIP3, SPOCK1, SPTSSB, ST18, ST3GAL3, STK24, STK4, STRIP1, STUB1, SYNDIG1L, SYT1, SYT16, SYT7, TACR1, TANC2, TARS2, TBC1D22B, TBC1D5, TBCE, TCERG1L, TCF4, TEAD1, TENM3, TENM4, TET1, TET2, TFB1M, TFEC, THOC3, TLE4, TMEM108, TMEM207, TMEM245, TNKS, TNRC6A, TNRC6B, TOX, TRANK1, TRIM33, TRIM35, TRPC6, TRPM7, TRPS1, TSNARE1, TSNAXIP1, TTC28, TTLL11, TUBD1, UBXN2A, UNC5B, UNC5D, USP31, USP34, VAMP2, VRK2, VTCN1, VWA3B, VWC2, VWC2L, WDR24, WDR27, WDR72, WWOX, YWHAZ, ZBTB16, ZBTB22, ZBTB38, ZCCHC14, ZCCHC2, ZCCHC7, ZEB2, ZFAT, ZFP57, ZFP91, ZFTRAF1, ZNF277, ZNF516, ZNF536, ZNF804A

Column: 41598_2024_83693_MOESM5_ESM.xlsx-Table_S32-Unnamed_5
Genes (315): ACYP2, ADAM10, ADAT1, ADAT2, ADCY5, ADD1, AGBL4, AKAIN1, ALG10B, ANKFN1, AP2B1, APMAP, ARID5B, ARRDC1, AS3MT, ASB7, ASCC3, ATE1, AUTS2, AVPR1A, AXDND1, BANF2, BANK1, BARHL2, BCAP29, BEGAIN, BICC1, BRINP1, BTBD9, BTRC, BUD13, C1QL1, CA10, CADM2, CALN1, CAMK2D, CAPZA1, CCDC90B, CCSER1, CD200R1L, CD40, CD47, CD59, CDC25C, CELF4, CFAP61, CHCHD3, CHRNA4, CIRSR, CLN5, CLYBL, CNTN4, CNTN5, CNTNAP5, COL16A1, COPZ1, COPZ2, CPEB3, CPNE7, CRIPT, CSMD1, CTBP2, CTC1, CTSF, CUL9, CYP2A6, CYP2W1, DAB1, DBH, DCC, DDC, DDI2, DENND1A, DGKG, DRD2, DRD3, DUS3L, EGR2, EHMT2, EIF2AK3, EIF4G3, ELAVL2, EPC2, EPHA5, ERBB3, ERC2, ESR2, EXD3, EXOC4, EZH2, FADS1, FAM163B, FAM193A, FBXL16, FEZF1, FHL2, FOXP1, FOXP2, FPGT-TNNI3K, FTO, GKAP1, GNAO1, GNG7, GOSR2, GPC6, GPR26, GPR61, GRM5, GRM7, H3C7, HARBI1, HCRTR2, HDAC4, HDAC9, HNRNPD, HSD17B12, HYKK, ICA1L, IER5L, IFT54, IGF1R, ILF3, IMMP2L, INSYN1, JADE2, JHY, KAZN, KCNH2, KHDRBS2, KIRREL3, KLF5, KMT2A, KMT2D, KSR2, LIN52, LRRTM4, LSAMP, MAD1L1, MADD, MAML3, MAP2, MAP3K20, MAPKAP1, MAPT, MAX, MCM6, MDGA1, MEIS1, METTL15, MFSD6, MLLT10, MPPED2, MSI2, MSRA, MYO16, MYO1H, NAA25, NAB2, NADK, NAV2, NAV3, NCAM1, NCEH1, NDUFAF2, NECAB1, NFAT5, NFATC3, NMD3, NOCT, NOL4, NOL4L, NOS1AP, NOVA1, NPAS2, NPC1, NPS, NRG1, NRXN1, NSG2, NT5C2, NUFIP2, OSBP2, OTX2, PABPC1L, PAM, PATJ, PAX8, PCDH15, PCP4, PCSK2, PCYOX1, PDE10A, PDE1C, PDE4B, PDE8B, PDZD8, PER3, PGPEP1, PHACTR1, PHF2, PIGK, PITPNC1, PLA2G12B, PLCL1, PLCL2, PLPPR5, PLXNA4, PMFBP1, PML, PMPCA, PNRC1, POU2F2, PPIP5K2, PPP2R2D, PPP2R3A, PPP3CA, PRKCB, PRLR, PRMT6, PRPF40B, PRR7, PRSS36, PSMC3, PTPRD, PTPRF, PTPRJ, R3HDM1, RABGAP1L, RAD18, RANBP17, RASD1, RBFOX1, RBM19, RBM6, RBMS1, REV3L, RFX4, RGS7, RGS7BP, RHBDL3, ROBO2, RSPH14, RTN1, SAMD5, SCAND3, SCN1A, SCN2A, SCUBE1, SDK1, SEC11C, SEMA6D, SFXN2, SGCZ, SHISA6, SIRAL2, SLC10A7, SLC15A5, SLC24A3, SLC27A3, SLC36A4, SLC6A3, SLC8A1, SMAD5, SORCS3, SORL1, SOX5, SOX6, SPTSSB, ST18, STMN3, STUB1, SYT16, TACR1, TANC2, TARS2, TBC1D22B, TBC1D5, TCF20, TCF4, TEF, TENM2, TET1, TFEC, THOC3, TMEM108, TMEM18, TMEM207, TNKS, TNRC6A, TNRC6B, TOX, TRIM33, TRIM35, TRPC6, TRPS1, TTC28, TUBD1, UBE2Z, UBXN2A, UNC5B, UNC5D, USP31, USP4, VAMP2, WDR72, YWHAZ, ZBTB16, ZBTB35, ZCCHC14, ZCCHC2, ZCCHC7, ZFP91, ZFYVE21, ZNF536, ZNF789

Column: 41598_2024_83693_MOESM5_ESM.xlsx-Table_S33-Unnamed_5
Genes (396): ABCB10, ABCB9, ABCC5, ABLIM2, ABO, ACSL1, ACYP2, ADAM10, ADAT2, ADCY5, AKAIN1, AKAP6, AKTIP, ALG10B, ANK1, ANKFN1, ANKH, AOC1, AP2B1, APOE, ARAP1, ARL15, ARPIN-AP3S2, ARRDC1, ASB7, ASCC3, ATE1, ATP2A1, ATP2A3, ATXN7, AUTS2, AVPR1A, AXDND1, BANF2, BANK1, BARHL2, BCAP29, BEGAIN, BEND3, BHMT, BICC1, BNIPL, BOP1, BPTF, BTRC, BUD13, C1QL1, CA10, CACNA2D3, CADM2, CALN1, CAMK2B, CAMK2D, CAPZA1, CCDC90B, CCND1, CCND2, CCSER1, CD200R1L, CD59, CDC25C, CDKAL1, CELF1, CEP68, CFAP61, CHCHD3, CIRSR, CLN5, CMIP, CNTN2, CNTN4, CNTN5, CNTNAP5, COBLL1, COPZ1, COPZ2, CRHR2, CRIPT, CSMD1, CTBP2, CTC1, CTRB2, CTSF, CTTNBP2, CUL9, CYP2A6, CYP2W1, CYTIP, DAB1, DDC, DDI2, DENND1A, DGKB, DGKG, DRD2, DRD3, DTNB, DUS3L, E2F3, EGR2, EHMT2, EIF2AK3, EIF4G3, ELAVL2, EP300, EPC2, EPHA5, ERC2, ERN1, ESR2, ETS1, EXD3, EXOC4, EYA2, EZH2, FADS1, FAF1, FAM193A, FAM234A, FARSA, FBRSL1, FBXL13, FEZF1, FHDC1, FOXP1, FOXP2, FTO, GCKR, GIN1, GKAP1, GLIS3, GLP2R, GNAO1, GNG7, GOSR2, GPC6, GPR26, GPR61, GPSM1, GRM5, GRM7, GRP, HAUS6, HCRTR2, HDAC4, HDAC9, HHEX, HLA-DRB1, HMGA2, HMGB1, HNF1A, HNF1B, HNF4A, HNRNPD, HSD17B12, HTT, IER5L, IFT38, IFT54, IGF2BP2, ILF3, IMP3, INSR, ISX, JADE2, JAZF1, JHY, KAZN, KCNJ11, KCNQ1, KHDRBS2, KIRREL3, KLF5, KMT2A, KMT2D, KSR2, LAMA1, LIN52, LINGO2, LPL, LRFN2, LRRTM4, LSAMP, LTK, MAD1L1, MADD, MAP2, MAP2K7, MAP3K20, MAPK8IP1, MARK3, MAX, MBNL1, MC4R, MCM6, MDGA1, MEIS1, METTL15, MFSD6, MLLT10, MPPED2, MRPL3, MSI2, MSRA, MTNR1B, MYO16, MYO1H, NAA25, NAB2, NADK, NAV3, NCEH1, NDUFAF6, NEU2, NEUROG3, NFAT5, NFATC3, NKX6-3, NMD3, NMU, NOL4, NOL4L, NOTCH2, NOVA1, NPAS2, NPC1, NPS, NRG1, NRXN1, NRXN3, NSG2, NT5C2, OTX2, PABPC1L, PABPC4, PAM, PATJ, PAX8, PCDH15, PCGF3, PCSK2, PCYOX1, PDE10A, PDE1C, PDE3B, PDE4B, PDE8B, PDZD8, PER3, PGPEP1, PHACTR1, PHF2, PIGK, PIM3, PITPNC1, PLCL1, PLEKHA1, PLXNA4, PMFBP1, PML, PMPCA, PNPLA3, PNRC1, POC5, POU2F2, PPARG, PPIP5K2, PPP2R2D, PPP2R3A, PPP3CA, PPP4R3A, PRC1, PRKCB, PRLR, PROX1, PRR7, PSMC3, PSMC3IP, PTGFRN, PTPRD, PTPRJ, PURG, QSER1, R3HDM1, RABGAP1L, RAD18, RAI1, RALY, RASA1, RASD1, RASGRP1, RBFOX1, RBM19, RBM6, RBMS1, RELN, RFX4, RGS7, RGS7BP, RHBDL3, RNF6, ROBO2, RREB1, RSPH14, RTN1, SAMD5, SCD5, SCN1A, SCUBE1, SCYL1, SEC11C, SEC16B, SEMA6D, SGCZ, SHISA6, SIAH2, SIRAL2, SLC10A7, SLC12A8, SLC15A5, SLC22A3, SLC27A3, SLC2A2, SLC30A8, SLC36A4, SLC44A4, SLC6A3, SLC7A7, SLC8A1, SMAD5, SOX5, SOX6, SPG7, SPTSSB, SRGAP2, ST18, ST6GAL1, STUB1, SUGP1, SYT16, TACR1, TANC2, TARS2, TBC1D22B, TBC1D5, TCF12, TCF4, TCF7L2, TET1, TFAP2B, TFEC, TH, THADA, THOC3, TLCD3B, TLE1, TMEM108, TMEM18, TMEM207, TNRC6B, TOX, TP53INP1, TRHR, TRIM33, TRIM35, TRPC6, TRPS1, TSPAN8, TTC28, TUBD1, UBE2E2, UBE3C, UBXN2A, UHRF1, UNC5B, UNC5D, USP3, USP31, USP44, VAMP2, VEGFA, WDR7, WDR72, WSCD2, XKR6, YWHAH, YWHAZ, ZBTB16, ZC3H4, ZCCHC2, ZCCHC7, ZFP36L2, ZFP91, ZMIZ1, ZNF536, ZZEF1

Column: 41598_2024_83693_MOESM6_ESM.xlsx-Table_S36-Unnamed_5
Genes (467): ABLIM2, ACYP2, ADAM10, ADAMTSL3, ADAT2, ADCY5, ADD3, ADGRB2, AFF3, AGAP1, AKAIN1, AKTIP, ALG10B, ALK, ANKFN1, ANKRD36B, AP2B1, APBA1, ARC, ARHGAP15, ARID1B, ARMH3, ASB18, ASB7, ASB8, ATE1, ATF7IP, ATXN7L1, AUTS2, AVPR1A, AXDND1, B3GLCT, BACE2, BANF2, BARHL2, BBX, BCL11A, BCL11B, BEGAIN, BICC1, BNIP3, BRINP1, BTBD9, C1QL1, CA10, CACNA1D, CACNA1H, CACNA1I, CACNA2D4, CADM2, CADM3, CADPS, CALN1, CALU, CAMK1D, CAMK2D, CAMKMT, CAMTA1, CAND1, CAPZA1, CBX5, CCDC18, CCDC88A, CCDC90B, CD200R1L, CD40, CD59, CDH13, CDH2, CDH20, CDH4, CDH8, CDH9, CDK2AP1, CELF2, CELF4, CEP120, CFAP61, CHCHD3, CHD2, CHRNB1, CIRSR, CKM, CLN5, CLP1, CNOT4, CNTN4, CNTN5, CNTNAP5, COPZ1, COPZ2, COQ5, CPEB2, CPNE3, CPNE7, CRIPT, CSE1L, CSMD1, CSTPP1, CTBP2, CTNNA2, CTNNA3, CTSF, CTTNBP2, CWC22, CYB561D1, CYP2A6, CYRIB, DAB1, DCC, DCDC1, DCLK1, DDC, DDI2, DDN, DDX19B, DDX31, DENND1A, DENND1B, DENND4A, DGKG, DGKI, DIAPH3, DISP3, DPP4, DRD2, DRD3, DUS3L, EFNA5, EIF2AK3, EIF4G3, ELAVL2, ELOVL7, EMP1, EPC2, EPHA5, EPN2, ERBB4, ESR1, ESR2, ETV6, EXD3, EXOC4, EXT1, EYS, FAM193A, FAM43B, FARP1, FBXL20, FEZF1, FEZF2, FHDC1, FHL2, FIGN, FMNL3, FOXN3, FOXP1, FPGT-TNNI3K, FTO, FUT9, GABRB3, GABRG3, GALNT18, GANAB, GIGYF2, GIPC2, GKAP1, GLCCI1, GNAO1, GNG7, GOSR2, GPC5, GPC6, GPD2, GPM6A, GPR26, GPR61, GPX1, GRID2, GRIN2A, GRK6, GRM3, GRM7, GRM8, GULP1, HAT1, HCRTR2, HDAC4, HHLA2, HIGD1B, HIP1, HNRNPD, HTT, IER5L, IFT54, IGSF9, IGSF9B, IKZF4, ILF3, INPP4B, INTS9, ISX, ITPR2, ITSN1, JHY, JMJD1C, KAZN, KCNC4, KCNIP4, KHDRBS2, KIRREL3, KLF5, KLHL32, KMT2D, LENG8, LHFPL3, LIN52, LINGO1, LMNB1, LMOD1, LRP1B, LRRN2, LRRTM4, LSAMP, LST1, LUZP2, LYL1, MACROD2, MAD1L1, MADD, MAML3, MAN2A1, MANBA, MAP3K20, MAST4, MCM9, MDFIC, MECOM, MED27, MEF2C, MEGF9, MEIS1, METTL15, MEX3C, MITF, MNT, MPPED2, MRPL3, MSI2, MTMR2, MYLK, MYO16, NAA25, NAV3, NCEH1, NEGR1, NEU2, NF2, NFASC, NFATC3, NFIB, NKAIN2, NKX2-8, NMD3, NMU, NOCT, NOL4, NOL4L, NOMO1, NOP14, NOVA1, NPAS2, NPC1, NPS, NRG1, NRL, NRXN1, NSG2, NT5C2, NTM, NUPR1, NYAP1, OPCML, OTX2, PABPC1L, PARP15, PATJ, PBX4, PCCA, PCDH15, PCDH17, PCSK2, PCYOX1, PDE10A, PDE1A, PDE1C, PDE2A, PDE4B, PDE4D, PDE8B, PDIA6, PDZD8, PER3, PGPEP1, PHACTR1, PHACTR3, PHACTR4, PHF2, PHF21A, PIGK, PIN1, PITPNC1, PKHD1, PLCL1, PLCL2, PLXNA4, PLXNB1, PMFBP1, PMPCA, POU2F2, POU6F2, PPP2R2D, PPP3CA, PRIMA1, PRKAG2, PRLR, PROK2, PRR7, PRRC2C, PRTG, PTPRD, PTPRF, PTPRO, PURG, R3HDM1, RAB2B, RABGAP1L, RAD18, RAI1, RAP1A, RARS2, RASD1, RBFOX1, RBM19, RBM23, RBM6, RBMS1, RERE, RFX4, RGS16, RGS6, RGS7, RGS7BP, RHBDL3, RIMS2, RIN1, RNLS, ROBO2, RSRC1, SALL1, SAMD5, SCAF4, SCN2A, SCUBE1, SDCCAG8, SDK1, SEC11C, SEMA6D, SFMBT1, SH3PXD2A, SIAH2, SIK2, SIRAL2, SLC10A7, SLC15A5, SLC20A2, SLC22A23, SLC27A3, SLC35D2, SLC36A4, SLC38A3, SNX29, SORCS3, SOX5, SOX6, SPAG16, SPATS2L, SPEG, SPHKAP, SPINT3, SPMIP2, SPMIP3, SPOCK1, SPTSSB, ST18, ST3GAL3, STK24, STK4, STRIP1, STUB1, SYNDIG1L, SYT1, SYT16, SYT7, TACR1, TANC2, TARS2, TBC1D5, TBCE, TCERG1L, TCF4, TEAD1, TENM3, TENM4, TET1, TET2, TFB1M, TFEC, THOC3, TLE4, TMEM108, TMEM207, TMEM245, TNKS, TNRC6A, TNRC6B, TOX, TRANK1, TRIM33, TRIM35, TRPM7, TRPS1, TSNARE1, TSNAXIP1, TTC28, TTLL11, TUBD1, UBXN2A, UNC5D, USP31, USP34, VAMP2, VRK2, VTCN1, VWA3B, VWC2, VWC2L, WDR24, WDR27, WDR72, WWOX, YWHAZ, ZBTB16, ZBTB22, ZBTB38, ZCCHC14, ZCCHC2, ZCCHC7, ZEB2, ZFAT, ZFP57, ZFP91, ZFTRAF1, ZNF277, ZNF516, ZNF536, ZNF804A

Column: 41598_2024_83693_MOESM6_ESM.xlsx-Table_S41-Unnamed_3
Genes (43): ADAT2, AP2B1, ARHGAP15, BARHL2, CACNA1I, CADM2, CALN1, CBX5, CD40, DUS3L, EPHA5, ESR2, EXD3, EXOC4, FAM193A, FOXP1, GRK6, GRM7, HDAC4, HNRNPD, LIN52, LMOD1, LST1, MAP3K20, NEU2, NMD3, NPC1, NSG2, OTX2, PCYOX1, PDE1C, PHACTR1, PMFBP1, PPP2R2D, PRR7, PTPRF, RABGAP1L, RBMS1, SEMA6D, TBC1D5, TET1, TET2, ZBTB22

Column: 41598_2024_83693_MOESM7_ESM.xlsx-Table_S42-Unnamed_4
Genes (325): ADGRD1, ADGRL3, ADGRL4, AGBL4, AK5, AKAIN1, ALG10B, ALK, ANKFN1, ANO4, ANP32E, ANTKMT, ARHGAP15, ARL15, ARMH3, ASIC2, ASTN1, ATE1, ATP5MF-PTCD1, AUTS2, AXDND1, BANF2, BANK1, BARHL2, BCAP29, BICC1, BLK, BLVRA, BUD13, C11orf96, CA10, CACNA1E, CACNB2, CADM1, CALML6, CAMKMT, CCDC148, CCDC60, CD59, CDC42EP3, CDC73, CDH11, CDH13, CFAP95, CFL1, CHCHD3, CHLSN, CHURC1-FNTB, CIT, CKS2, CLN5, CMKLR1, CNNM2, CNTN4, COG6, COL28A1, CRYZL1, CSMD1, CTNNA2, CUL9, CUX1, CYP17A1, DAB1, DCTD, DCTN2, DDC, DDI2, DENND1A, DGKG, DLG2, DLGAP1, DLGAP2, DLL1, DPP10, DPY19L1, DPYS, DRD2, ECM1, ELAVL2, ELOVL3, EPC2, EPHA6, EPN1, EVPL, EXD3, FAM185A, FAM193A, FBXL17, FBXO3, FCGRT, FKBP9, FOXB1, FOXP1, FOXP2, FOXP4, FRMD4B, FTCDNL1, FTO, FXN, GABRA2, GADD45G, GBE1, GCC1, GFRAL, GNA15, GNAO1, GNG7, GPR139, GPR26, GPR61, GRB10, H3C15, HAPSTR1, HCRTR2, HDAC4, HES6, HIF3A, HNRNPD, HORMAD1, HP1BP3, HPGDS, HSD17B12, IER5L, IFT54, IL17REL, INSR, ISX, ITPR2, JHY, KAZN, KCNMB2, KCNMB4, KCNU1, KLHDC8B, KLHL29, KRTAP5-4, KSR2, LBH, LCTL, LDAH, LIN28B, LMNB1, LMOD1, LOC105379561, LRPPRC, LRRTM4, LSM4, LYZ, MACROD2, MAD1L1, MADD, MAGI2, MALRD1, MAP2, MAP2K5, MAPK1, MCM6, MCPH1, MDN1, MEF2C, MEIS1, MEIS2, MEX3D, MGAM2, MINDY4B, MLLT10, MLN, MON1A, MPND, MPPED2, MSRA, MTHFD1, MTNR1B, MTRF1L, MVK, MYO16, MYO1B, MYRF, NBEA, NCAPH, NEGR1, NEK6, NOL4, NREP, NRG1, NRXN1, NSG2, OLFM4, OSBP2, PAM, PAPSS2, PATJ, PAX8, PCDH15, PCSK2, PDE10A, PDE11A, PDE1C, PDE4B, PDE6A, PER1, PER3, PGPEP1, PGR, PHACTR1, PHF2, PIGK, PITPNC1, PKM, PLCB4, PLCD3, PLCH1, PLCL1, PLEKHA7, PLEKHN1, PMFBP1, PMPCB, POU2F2, PPP1R16B, PSMC3, PTK2, PTPRD, PTPRG, RABGAP1L, RAD18, RAPGEF1, RASA1, RASD1, RASGRF2, RASL10B, RBFOX1, RELN, RFX4, RGL1, RGS16, RGS7BP, RHBDL3, RIPOR2, RIT2, ROBO2, RORC, RTN4R, SACK1E, SASH1, SCAF11, SCAMP2, SCN1A, SCUBE1, SDK1, SEC11C, SEC16A, SELENOF, SEMA6D, SFMBT2, SGCG, SGCZ, SH3GL2, SHB, SHISA6, SIK3, SIL1, SLC22A25, SLC25A24, SLC44A4, SLC6A3, SLC8A1, SMAD5, SOBP, SORBS2, SOX6, SPMIP3, SPTSSB, ST18, STOML1, SUFU, SYNPR, TACR3, TBC1D5, TCF4, TENT4B, TEX14, TEX9, TFEC, THOC3, THSD7B, TKT, TMCO4, TMEM108, TMEM170B, TMEM207, TMTC2, TNRC6A, TNRC6B, TOX, TPD52, TPH1, TRPC6, TRPC7, TRPS1, TRPV3, UBE2E1, UBL3, UBN1, UBXN2A, UNC79, UPK3A, USP34, USP49, VPS33B, VRK2, VTI1A, WDPCP, WDR25, WWP2, YWHAZ, ZBTB16, ZBTB20, ZCCHC7, ZFAT, ZFP62, ZFYVE28, ZNF324B, ZNF343, ZNF346, ZNF365
